Paper: PMC9395383
Source: Rummagene, which extracts columns of genes from supplementary tables. Genes are given as human symbols even where the study used another organism, and not in the table's order.

Column: 41408_2022_715_MOESM8_ESM.xlsx-Tabelle1-Unnamed_1
Caption: On the other hand, numerous genes were downregulated by DAC + ATRA (Suppl. Table **5**)  Supplemental Table 5
Genes (30): ANGPT1 CREB1 DNMT1 ETNK1 GTF2H2 H2BC5 HGF HNRNPR INTS7 MAT2A MYC NFE2L3 NOP56 NSMCE4A PAXBP1 RBM12 RPL23A RSBN1L SETMAR SNRPN SRSF7 THADA TIA1 TRMT13 TUT4 UTP3 WDR5B XPO5 ZNF404 ZNF763
